Gene lists read by software from the paper's tables and supplementary files (Rummagene). Names were converted to human gene symbols, whatever the organism studied; row order is not kept.

Genes (9): LDLR, PICALM, LRP1, TJP1, SLC2A1, ANKS1A, PECAM1, TFRC, MFSD2A
Column: 41467_2023_44319_MOESM9_ESM.xlsx-Supplementary_Fig_1a-Unnamed_1
Caption: shown as mean ± SD. Two-tailed unpaired t-test. Source data are provided as a **Source Data**  Source Data

Genes (13): ICAM1, LRP1, PECAM1, IRF6, ABCA1, SLC7A5, SLC2A1, VCAM1, ANKS1A, ANKS1B, PICALM, TJP1, ICAM2
Column: 41467_2023_44319_MOESM9_ESM.xlsx-Supplementary_Fig_1b-Unnamed_1
Caption: shown as mean ± SD. Two-tailed unpaired t-test. Source data are provided as a **Source Data**  Source Data

Genes (6): SLC1A3, PECAM1, GFAP, ANKS1B, ANKS1A, AQP4
Column: 41467_2023_44319_MOESM9_ESM.xlsx-Supplementary_Fig_1h-Unnamed_1
Caption: shown as mean ± SD. Two-tailed unpaired t-test. Source data are provided as a **Source Data**  Source Data

Genes (8): LAMA2, PECAM1, PDE7B, CSPG4, ANO2, ANKS1A, ANKS1B, SLC10A4
Column: 41467_2023_44319_MOESM9_ESM.xlsx-Supplementary_Fig_1h-Unnamed_8
Caption: shown as mean ± SD. Two-tailed unpaired t-test. Source data are provided as a **Source Data**  Source Data

Genes (9): SLC7A5, PICALM, ANKS1A, ANKS1B, ABCA1, SLC2A1, LRP1, TJP1, PECAM1
Column: 41467_2023_44319_MOESM9_ESM.xlsx-Supplementary_Fig_1j-Unnamed_1
Caption: shown as mean ± SD. Two-tailed unpaired t-test. Source data are provided as a **Source Data**  Source Data

Genes (16): RTP3, IGFBP2, MGST1, TJP1, APLNR, CD44, HTRA1, SLC7A5, KDR, CTSH, OCLN, PTGIS, LRIG1, CLDN5, ELOVL7, PYGB
Column: 41467_2023_44319_MOESM9_ESM.xlsx-Supplementary_Fig_6a-Unnamed_1
Caption: shown as mean ± SD. Two-tailed unpaired t-test. Source data are provided as a **Source Data**  Source Data

Genes (16): FOXD1, LSR, KCNJ8, CSPG4, LINGO1, DES, GGT1, TMEM154, SEBOX, PECAM1, THBD, CNN1, S1PR3, DLK1, CDH5, HRC
Column: 41467_2023_44319_MOESM9_ESM.xlsx-Supplementary_Fig_6a-Unnamed_8
Caption: shown as mean ± SD. Two-tailed unpaired t-test. Source data are provided as a **Source Data**  Source Data

Paper: PMC10733300
